Paper: PMC13578265
Gene lists read by software from the paper's tables and supplementary files (Rummagene). Names were converted to human gene symbols, whatever the organism studied; row order is not kept.

Column: 41419_2026_9009_MOESM2_ESM.xlsx-mass_spec_analysis-Unnamed_1
Genes (48): ADAM10, ADAM17, ADCY6, ANXA2, ARHGEF6, ATP2B1, C2CD5, CANX, CAP1, CARHSP1, CC2D1A, CCNY, CFL1, CHMP2B, CTTN, DIP2B, DOCK9, EIF4B, EPHA2, EPS15L1, FBXL20, FTH1, GPRIN1, H1-5, IARS1, ICAM1, IGFBP3, ITGB4, KIF23, MAP2K2, MARCKSL1, MINK1, NGFR, NHSL3, PAK2, PCSK9, PSMD2, RPS3, SNTB2, SPTBN1, SRSF11, SRSF2, STK26, STMN1, TJP2, TNIK, TNS4, TPI1

Column: 41419_2026_9009_MOESM4_ESM.docx-0-Kinase_Name
Genes (5): CSNK1G2, TTBK1, TTBK2, VRK2, VRK3
